Paper: PMC12580382
Gene lists read by software from the paper's tables and supplementary files (Rummagene). Names were converted to human gene symbols, whatever the organism studied; row order is not kept.

Column: fpsyt-16-1627378.nxml-Table_1-Key_genes
Genes (8): CHRNA7, CYFIP1, DLG1, EHMT1, NF1, NRXN1, SHANK3, TUFM
